Gene lists read by software from the paper's tables and supplementary files (Rummagene). Names were converted to human gene symbols, whatever the organism studied; row order is not kept.

Genes (57): ACAD9, ACADM, ACADS, ACADVL, ADSL, AHCY, ALDOA, AMACR, AMPD1, ANO5, ATP2A1, BCS1L, CACNA1S, CASQ1, CAV3, CPT2, CRPPA, CTDP1, CYP2C8, DGUOK, DLD, DMD, DYSF, ENO3, ETFA, ETFB, ETFDH, FDX2, FKRP, FKTN, GMPPB, HADHA, HADHB, HMBS, HRAS, ISCU, KCNJ11, LDHA, LPIN1, MYH3, PFKM, PGAM2, PGK1, PGM1, PHKA1, PHKB, POLG, PYGM, RYR1, SCN4A, SGCA, SIL1, SLC16A1, SLC22A5, SLC25A20, TSEN54, TSFM
Column: v1.xml-Table_1-Gene

Paper: PMC5903869
